Paper: PMC10584948 (part 2 of 2)
Source: Rummagene, which extracts columns of genes from supplementary tables. Genes are given as human symbols even where the study used another organism, and not in the table's order.

Column: 42003_2023_5398_MOESM4_ESM.xlsx-NUPs_expression-Relative_NUP_expression_with_NUP93_KD; 42003_2023_5398_MOESM6_ESM.xlsx-FigS5a-Row_names
Caption: knockdown impairs progenitor maintenance, we performed transcriptome profiling using RNA-seq. In total, we identified 2**1**  Supplementary Data 1
Genes (30): AAAS, AHCTF1, NDC1, NUP107, NUP133, NUP153, NUP155, NUP160, NUP188, NUP205, NUP214, NUP35, NUP37, NUP42, NUP43, NUP50, NUP54, NUP58, NUP62, NUP85, NUP88, NUP93, NUP98, POM121, POM121C, RAE1, SEC13, SEH1L, TMEM33, TPR

Column: 42003_2023_5398_MOESM6_ESM.xlsx-Fig1B-GeneSymbol
Caption: generated RNA-seq data sets used in this paper are also available from GEO (GSE150799, GSE12722**3**)  Supplementary Data 3
Genes (25): NDC1, NUP107, NUP133, NUP153, NUP155, NUP160, NUP188, NUP205, NUP214, NUP37, NUP42, NUP43, NUP50, NUP54, NUP58, NUP62, NUP88, NUP93, NUP98, POM121, POM121C, RAE1, SEC13, SEH1L, TPR

Column: 42003_2023_5398_MOESM6_ESM.xlsx-Fig1C-NUP88
Caption: generated RNA-seq data sets used in this paper are also available from GEO (GSE150799, GSE12722**3**)  Supplementary Data 3
Genes (24): NDC1, NUP107, NUP133, NUP153, NUP155, NUP160, NUP188, NUP205, NUP214, NUP37, NUP42, NUP43, NUP50, NUP54, NUP58, NUP62, NUP93, NUP98, POM121, POM121C, RAE1, SEC13, SEH1L, TPR

Column: 42003_2023_5398_MOESM6_ESM.xlsx-Fig6c-GPX2
Caption: generated RNA-seq data sets used in this paper are also available from GEO (GSE150799, GSE12722**3**)  Supplementary Data 3
Genes (1113): A2ML1, AASS, ABCA1, ABCA12, ABCA3, ABCC3, ABCG1, ABLIM2, ABTB2, ACER2, ACKR2, ACP2, ACP5, ACTRT3, ACVR1C, ACVR2B, ADAM19, ADAM8, ADAMTS14, ADAMTS15, ADAMTS4, ADAMTS6, ADAMTS9, ADAMTSL1, ADGRF1, ADGRF4, ADGRL2, ADISSP, ADM, ADM5, AFAP1L2, AIG1, AK7, AKAP7, AKR1B10, AKR1C1, AKR1C2, AKR1C3, ALDH4A1, ALDH5A1, ALDOC, ALOX12B, ALPK3, AMDHD1, AMZ1, ANGPTL4, ANKRD1, ANKRD22, ANKRD36B, ANKRD46, ANKRD52, ANLN, ANO1, ANTXR2, ANXA9, AOPEP, APBB1, APLN, APOBEC3B, APOE, ARFGEF3, ARHGAP11A, ARHGAP19, ARHGAP25, ARHGAP28, ARHGAP30, ARHGEF10L, ARHGEF37, ARHGEF39, ARHGEF40, ARMCX4, ARRB1, ARSJ, ARTN, ASGR1, ASPM, ASPRV1, ATAD5, ATF3, ATG9B, ATL1, ATOSA, ATP12A, ATP6AP1, ATP6V0A4, ATXN1, AURKA, AURKB, AVIL, AZGP1, B3GALT4, B3GNT8, BARD1, BARX2, BBC3, BCAM, BCAT1, BCL2, BCL6, BDH1, BDNF, BEAN1, BICDL1, BICDL2, BIRC5, BIVM, BLM, BMP6, BNIP3L, BNIPL, BOLA1, BORCS7, BPIFC, BRCA1, BSPRY, BST1, BTG2, BUB1, BUB1B, C11orf52, C15orf61, C15orf62, C18orf54, C1QTNF1, C3orf62, C4orf46, C5AR1, C5orf34, CA10, CACFD1, CALB1, CALCOCO1, CAMK1D, CAMKK1, CAPNS2, CASP7, CASTOR1, CASTOR2, CASZ1, CBR1, CBX2, CCDC152, CCDC3, CCDC74A, CCN1, CCNA2, CCNB1, CCNB2, CCND1, CCNJL, CD14, CD164L2, CD24, CD320, CD6, CDC20, CDC42BPG, CDC42EP2, CDC45, CDC7, CDCA7, CDCA7L, CDCA8, CDH2, CDH4, CDHR1, CDKN1A, CDKN1B, CDKN2B, CDSN, CEACAM1, CEACAM19, CEMIP2, CENPA, CENPF, CENPH, CENPI, CEP128, CEP152, CEP55, CERCAM, CES4A, CFAP58, CFLAR, CGN, CHEK1, CHEK2, CHP2, CHTF18, CIMAP3, CIP2A, CIT, CITED2, CKB, CLCF1, CLCN4, CLCN5, CLDN1, CLDN16, CLDN23, CLDN4, CLIC3, CLIP1, CLMN, CLMP, CLTB, CLTRN, CLYBL, CMKLR2, CMTM3, CMYA5, CNFN, CNGA1, CNN1, CNOT12, CNTRL, COBL, COL12A1, COL4A1, COL8A1, COX7A1, COXFA4L2, COXFA4L3, CPAP, CPE, CPEB2, CPEB3, CPNE4, CRB3, CRCT1, CREBRF, CRIP2, CRYAB, CRYBG2, CSF1, CSF2, CSGALNACT1, CSRNP1, CST6, CTNNAL1, CTSA, CTSD, CTSV, CUEDC1, CXADR, CXCL3, CXCR2, CXXC5, CYB5R1, CYGB, CYP24A1, CYP27B1, CYP4B1, CYSRT1, DAGLA, DAPK1, DAPP1, DARS2, DBF4, DBF4B, DBNDD1, DCUN1D3, DDAH1, DDAH2, DDIAS, DDIT4L, DDX11, DENND1B, DENND2C, DENND5B, DEPDC1, DERL3, DGCR6, DHRS3, DHTKD1, DISC1, DISP2, DLGAP5, DLL1, DLX5, DLX6, DNAJB2, DNAJB5, DNASE1L2, DOCK11, DOCK3, DPM3, DPP4, DPYD, DPYSL3, DSC2, DSCAM, DSCC1, DSG1, DSG3, DTX3L, DTYMK, DUSP1, DUSP10, DUSP9, DYNC2H1, DYSF, EDNRA, EEF1A2, EFNA1, EFS, ELF3, ELF5, ELFN2, ELMOD1, EME1, EMP3, ENC1, ENDOU, ENPP4, EOMES, EPB41L3, EPB41L4A, EPB41L4B, EPHA4, EPHB3, EPHB6, EPHX3, EPHX4, EPPK1, EPS8L1, EPS8L2, ERBB3, ERCC1, ERCC6L, EREG, ERP27, ESM1, ETV7, F8, F8A1, FABP3, FABP7, FADS1, FADS2, FAM161A, FAM181B, FAM20C, FAM241A, FAM43A, FANCA, FANCB, FANCD2, FANCI, FAR2, FARSB, FASN, FAT4, FAXDC2, FBL, FBN1, FBXO2, FBXO32, FBXW10B, FCHSD1, FEZ1, FGD2, FGD3, FGF1, FGF11, FGFR3, FHL1, FILIP1L, FIRRM, FLCN, FLG, FLG2, FLNC, FLVCR1, FLVCR2, FNDC3B, FNIP2, FOSL2, FOXA2, FOXD1, FOXL2, FOXM1, FOXO4, FPGS, FSTL1, FXYD5, GAB2, GABARAP, GABARAPL1, GAD1, GADD45B, GADD45G, GAN, GAREM1, GART, GAS7, GATA3, GBA1, GBP2, GBP3, GCHFR, GCLM, GCNT3, GCNT4, GDA, GDF15, GDNF, GDPD1, GDPD3, GDPD5, GEN1, GFAP, GGT6, GINS2, GIPC1, GK, GLDC, GM2A, GNG11, GNPTG, GPAT4, GPNMB, GPR63, GPRASP1, GREB1L, GRHL1, GRHL3, GRK6, GSTA4, GUCY1A1, GUCY1B1, H1-2, H2AC6, H2AC8, H2AX, H2BC11, H2BC12, H2BC21, H2BC5, H3C4, H3C6, H4C8, HAGHL, HAP1, HAPLN3, HASPIN, HAUS7, HAUS8, HBP1, HCAR2, HEG1, HES2, HES4, HES5, HHIPL1, HID1, HJURP, HK2, HKDC1, HLA-DRB1, HLA-G, HMGA1, HMGCS1, HNRNPA1, HOXC4, HPDL, HPGD, HPRT1, HSD17B14, HSD3B7, HSP90B1, HSPA5, HSPA6, HSPB1, HSPB8, HYCC2, ICAM2, ID2, IDH2, IDUA, IFITM10, IGF2, IGFBP3, IGFBP4, IL12RB2, IL15RA, IL32, IL33, IL34, IL36RN, IL6R, ILDR1, IMPA2, INAVA, INCA1, INPPL1, INSYN2B, IQGAP3, IRAG1, IRF1, ITGA5, ITGB8, ITPK1, ITSN2, IVL, KALRN, KANK3, KANK4, KAT2B, KCNC3, KCNJ5, KDM3A, KDM4B, KIF11, KIF14, KIF15, KIF1C, KIF20A, KIF22, KIF23, KIF2C, KIFC1, KLF4, KLHDC8B, KLHL28, KLK10, KLK11, KLK12, KLK14, KLK5, KLK6, KLK7, KNL1, KNTC1, KRT13, KRT16, KRT17, KRT2, KRT23, KRT80, KRT81, KRT9, KRTAP2-3, KRTCAP3, KRTDAP, LARGE2, LAYN, LBH, LBHD1, LCE1A, LCE1B, LCE2A, LCE2B, LCE2C, LCE2D, LCE3D, LCE3E, LCE6A, LCN2, LEMD1, LEPROT, LGALS3, LIG1, LIG3, LIMK2, LIPE, LIPH, LLGL2, LMCD1, LMNB1, LMNB2, LMO7, LNX1, LPAR6, LPIN1, LRATD1, LRP8, LRRC24, LRRC34, LRRC8C, LSM6, LSMEM1, LTB4R, LURAP1L, LYAR, LYLDT1, LYNX1, LYPD3, LYPD5, LYPD6, LZTS3, MAB21L3, MAB21L4, MAF, MAFB, MAL2, MAML3, MANSC1, MAP1LC3A, MAP3K8, MAP7D2, MAPK8IP2, MARCKSL1, MARCO, MATN3, MBLAC2, MCM3, MCM5, MCM6, MCM8, MELK, METAP1D, METRNL, METTL27, MFAP3L, MFSD11, MGAT4A, MGAT5B, MICAL1, MINDY1, MINDY2, MIS18A, MKI67, MMP2, MPHOSPH9, MPP3, MPZL3, MSH5, MSX2, MTA1, MTBP, MTFR2, MTHFD1, MUC1, MUC15, MUC16, MUC20, MVB12B, MVP, MXD4, MYH14, MYL5, MYLIP, MYO3B, MYO5B, MYOM3, MYRFL, NAALADL2, NACAD, NAGK, NASP, NATD1, NAV3, NCALD, NCAPD2, NCAPD3, NCAPG2, NCAPH, NCCRP1, NCEH1, NCR3LG1, NDC1, NDC80, NDRG2, NDRG4, NEB, NEBL, NECTIN4, NEDD9, NEIL3, NEMP2, NEXN, NFATC2, NFKB2, NFKBIA, NKAPL, NLN, NLRP10, NOD2, NOS1, NOTCH3, NPEPPS, NPM3, NQO1, NRG1, NRGN, NRP2, NSD2, NSG1, NTN1, NTN4, NTSR1, NUDT1, NUDT12, NUP93, NUSAP1, OCLN, ODC1, ODF2, OPTN, ORC1, OTUB2, OVOL1, P4HTM, PABPC1L, PADI3, PANK3, PANX2, PAOX, PAQR8, PARD6B, PARP1, PARP12, PARP14, PARVB, PASK, PAX8, PBK, PBXIP1, PCDH1, PCDH20, PCDHAC2, PCED1B, PCK2, PCSK9, PCYT1B, PDE1C, PDGFB, PDIA4, PDK1, PDK2, PEA15, PEG10, PEMT, PEX5L, PFAS, PGBD5, PGCKA1, PGM2L1, PGPEP1, PHLDA3, PHLDB3, PHLPP2, PHYHIP, PHYHIPL, PIF1, PIK3C2B, PIR, PITPNC1, PKD1L2, PLA2G3, PLA2G4A, PLAUR, PLCD1, PLCL2, PLD1, PLEKHA7, PLEKHG1, PLK1, PLP2, PLSCR4, PMS1, PNLIPRP3, PNPLA2, POC1A, PODXL, POF1B, POLA1, POLD2, POLE2, POLR1E, PPIB, PPIH, PPM1H, PPP1R3B, PPP1R3C, PPP1R3G, PPT2, PRB2, PRC1, PRDM1, PRDM5, PRDM8, PRLR, PRMT1, PRMT2IP, PROS1, PRR11, PRR15L, PRSS22, PRSS27, PRSS3, PRSS36, PRSS8, PSIP1, PSRC1, PTCHD4, PTGS1, PTP4A3, PTPRB, PTPRZ1, PXDN, PYCR2, PYGO1, RAB11FIP1, RAB15, RAB17, RACGAP1, RAD54L, RAET1G, RAET1L, RAPGEF3, RAPGEFL1, RASEF, RASGEF1B, RBBP8NL, RBM24, RBMX, RENBP, RETREG1, RFC4, RFC5, RFLNA, RFT1, RGMB, RHOF, RHOV, RIN3, RMI1, RNASEH2A, RND1, RND3, RNF222, RNF223, RNF225, ROBO4, RORA, RPH3AL, RPS6KA2, RPTN, RRAD, RRAGD, RRM1, RSAD2, RSL24D1, RUBCNL, RUMY1, RUMY2, RUMY3, RUNDC3A, RUVBL1, S100A12, S100A4, S100A9, S100P, SAA2, SACK1E, SAMD5, SAMD9, SASH1, SBSN, SCAMP5, SCARB1, SCD5, SCEL, SCMH1, SCN3B, SCNN1A, SCNN1B, SCNN1D, SCNN1G, SDHAF4, SELPLG, SEMA3D, SEMA7A, SERPINA3, SERPINB10, SERPINB9, SERTAD1, SESN2, SFTA2, SFXN2, SGO1, SGPP2, SH2D5, SHC2, SHCBP1, SIK1, SIPA1L2, SIRT4, SKIL, SLAMF7, SLC10A2, SLC12A6, SLC12A8, SLC15A1, SLC16A4, SLC22A4, SLC25A13, SLC25A23, SLC26A2, SLC27A4, SLC28A3, SLC29A1, SLC2A12, SLC2A3, SLC30A1, SLC35D2, SLC39A2, SLC40A1, SLC41A2, SLC43A1, SLC43A2, SLC44A3, SLC46A1, SLC47A1, SLC5A1, SLC6A14, SLC6A2, SLC6A20, SLC7A11, SLC7A4, SLC7A7, SLC8A1, SLCO4C1, SMC4, SMIM5, SMPD1, SMPD3, SNCG, SNRPA, SNRPF, SOD3, SORL1, SORT1, SOWAHB, SOX11, SP140, SPAG5, SPARC, SPC24, SPC25, SPDL1, SPDYA, SPINK5, SPINK6, SPINT1, SPNS2, SPOCK1, SPON2, SPRR1A, SPRR2A, SPRR2B, SPRR2D, SPRR2E, SPRR2G, SPRR3, SPRR4, SRGAP3, ST3GAL3, ST8SIA1, STAMBPL1, STEAP4, STS, STX11, STX12, STX3, STXBP6, SUCO, SULT2B1, SYNC, SYNE3, SYNGR1, SYNJ2, SYT7, SYTL2, TACSTD2, TAGLN3, TAPBP, TBC1D31, TBC1D3F, TCHH, TCN2, TCOF1, TEC, TENT5A, TET3, TFAP4, TFB1M, TFPI2, TG, TGFB2, TGFBR3, TGM1, THBD, THRB, THSD4, TIAM1, TIGD7, TIMELESS, TIMP2, TINCR, TIPE3, TJP3, TLCD2, TLR2, TMC6, TMEM106A, TMEM132A, TMEM141, TMEM171, TMEM185A, TMEM217, TMEM255A, TMEM256, TMEM38A, TMEM45B, TMEM79, TMEM86A, TMEM97, TMIE, TMPRSS11D, TMPRSS11E, TMPRSS11F, TMPRSS13, TMT1A, TNF, TNFAIP3, TNFRSF6B, TNNT2, TNRC6A, TNS3, TNXB, TOM1, TOP1MT, TOP2A, TP53I3, TP53INP1, TP53INP2, TPRG1L, TPX2, TRABD2B, TRAIP, TRAP1, TRIM2, TRIP13, TROAP, TSHZ1, TSPAN10, TSPAN18, TTC39B, TTC9, TTF2, TUBA1B, TUBB2A, TUBB2B, TUFT1, TWIST2, TXK, TXNDC5, TXNIP, TYMP, UBE2C, UBE2S, UBE2T, UBL3, UPK1B, UPK2, USP13, USP2, USP54, VAV1, VEGFA, VEGFC, VGLL3, VIPR1, VNN1, VPS9D1, VRK1, WDHD1, WDR35, WFDC12, WFDC5, WNT9A, WWC1, XKRX, XRCC2, YOD1, YPEL2, YPEL3, ZC3HAV1, ZFHX3, ZFHX4, ZFTA, ZFYVE1, ZNF117, ZNF385B, ZNF385C, ZNF416, ZNF433, ZNF439, ZNF44, ZNF460, ZNF493, ZNF496, ZNF596, ZNF750, ZNF821, ZNF844, ZNF91, ZSCAN16, ZSWIM4, ZWILCH

Column: 42003_2023_5398_MOESM6_ESM.xlsx-Fig6i-Row_names
Caption: generated RNA-seq data sets used in this paper are also available from GEO (GSE150799, GSE12722**3**)  Supplementary Data 3
Genes (25): APOE, BDNF, CDKN1A, CFLAR, DNASE1L2, DUSP1, ELF3, F8, GADD45B, GATA3, HLA-G, LCN2, LGALS3, NFKBIA, NOD2, PAX8, PLCD1, PRDM1, S100A4, SAA2, SCNN1A, SERPINA3, ST8SIA1, TGM1, UPK1B

Column: 42003_2023_5398_MOESM6_ESM.xlsx-FigS5e-NUP93_unique_UP
Caption: generated RNA-seq data sets used in this paper are also available from GEO (GSE150799, GSE12722**3**)  Supplementary Data 3
Genes (723): AAK1, ABAT, ABCG1, ABHD15, ACE, ACP2, ACP5, ACTRT3, ACVR1C, ADAM19, ADGRL2, ADM, ADPRH, AFAP1L2, AFP, AHDC1, ALDH1A3, ALDH5A1, ALPK3, ALPP, AMDHD1, AMIGO1, AMOT, AMOTL2, AMZ1, ANAPC2, ANGPTL4, ANK1, ANKK1, ANKRD1, ANKRD2, ANKRD52, ANKRD53, ANOS1, ANXA9, APBA3, APOBEC3B, APOE, APOL2, AQP11, ARFGEF3, ARHGAP28, ARHGAP31, ARHGAP42, ARHGEF10L, ARHGEF37, ARHGEF40, ARMCX4, ARMH4, ARRB1, ARRDC2, ASB9, ASGR1, ASRGL1, ATF3, ATF5, ATL1, ATP6AP1, ATP6V0A1, ATP6V0A4, AVIL, B3GNT7, B3GNT8, BDNF, BHLHE41, BMI1, BMP1, BNIP3L, BORCS7, BST1, BTG2, BTN2A1, BTN2A2, C1QTNF1, C1QTNF2, C4B_2, C5AR1, C8orf44-SGK3, C8orf58, CALHM5, CAMK1D, CASP7, CATSPERG, CATSPERT, CBLN1, CCDC142, CCDC180, CCDC28B, CCDC80, CCDC97, CCN1, CCND1, CCNJL, CD101, CD14, CD6, CD70, CD74, CDC14A, CDC42EP2, CDH1, CDH2, CDH5, CDIPT, CEACAM1, CEACAM19, CEMIP2, CENPT, CERCAM, CES4A, CFAP184, CFAP58, CFL2, CFLAR, CGN, CHADL, CHIC1, CHN1, CHP2, CIMAP3, CITED2, CKB, CLCF1, CLDN15, CLDN16, CLDN23, CLDN7, CLEC18B, CLTB, CLTRN, CMKLR2, CMPK2, CMTM3, CNN1, CNOT12, CNTF, COBL, COL1A2, COMMD9, CORO6, COX7A1, CPNE4, CRACDL, CRB3, CREB3L1, CROT, CRYM, CSF1, CSF2, CSRNP1, CTAGE4, CTSV, CUEDC1, CXADR, CXCL16, CXCR2, CXXC5, CXorf49, CYB5R1, CYFIP2, CYGB, CYP1A1, CYP24A1, CYP27A1, CYP4B1, CYP7B1, DAPK3, DAPP1, DCDC2, DCP2, DDAH1, DDI2, DEFB103A, DGCR6, DISC1, DISP2, DIXDC1, DLX6, DNAJA1, DNAJB2, DNAJC6, DOCK8, DSG1, DTX3L, DTX4, DUSP14, DYSF, EDF1, EDN1, EFNA1, EFR3B, ELAPOR1, ELF5, ELFN2, ELMOD1, EMP1, ENC1, ENPP4, EPB41L3, EPB41L4A, EPB41L4B, EPHB2, EPHB6, EPPK1, EPS8L2, ERICH5, ETV7, F8, FAM13B, FAM174B, FAM184A, FAM234B, FAS, FAT4, FAXDC2, FBN1, FBP1, FBXL16, FBXO2, FEM1C, FGF1, FGF11, FGF17, FICD, FILIP1L, FLCN, FLG, FLG2, FLNC, FMN1, FN3K, FNBP1L, FNDC3B, FNDC4, FOLR1, FOXA1, FRK, FRMPD3, FSTL1, FXYD5, GAD1, GADD45A, GADD45B, GAN, GAS1, GATA3, GATA6, GBP2, GBP3, GCH1, GCHFR, GCNT2, GCNT4, GDF5, GDPD1, GDPD5, GFAP, GFOD1, GIPC1, GJB4, GLIS3, GM2A, GMPR, GPATCH3, GPER1, GPR37, GPRASP1, GPRASP2, GPRASP3, GPRC5B, GPX7, GRIN3B, GRIP1, GUCY1A1, GUCY1B1, GXYLT1, H1-2, H2BC11, H3C6, HAAO, HAPLN3, HCAR3, HDX, HECTD3, HEG1, HES4, HES5, HHIPL1, HID1, HLA-B, HLA-C, HLA-DRB1, HLA-F, HOXA4, HSD17B14, HSD3B7, HSPB7, HTR1D, HUNK, HYCC2, ICAM2, IDS, IFI30, IFIH1, IFIT1, IFIT2, IFIT3, IGFBP3, IGFBP4, IKBKE, IL15, IL32, IL34, IL4I1, IL6, ILDR1, INAVA, INCA1, INHBB, INPP5K, INPPL1, IQSEC3, IRAG1, IRF1, IRGQ, ITGA5, ITGB8, ITSN2, KANK3, KAT2B, KBTBD8, KCNC3, KCNS1, KIF1C, KIT, KLHL28, KLHL34, KLK5, KMT5C, KRT17, KRT19, KRT2, KRT86, KRT9, KRTAP2-3, LAMA2, LATS2, LAYN, LBX2, LCE1B, LCE2C, LCE2D, LCN2, LEPROT, LGALS3, LIMK2, LIN28B, LLGL2, LMCD1, LNX1, LOX, LOXL4, LRRC24, LRRC4, LSMEM1, LTA, LYPD1, LYPD5, LYPLA2, MAB21L3, MAL2, MAML3, MANSC1, MAP3K9, MAP6D1, MAP7D2, MAPRE2, MARCKSL1, MARVELD2, MATCAP2, MFAP3L, MGARP, MGAT4A, MGAT5B, MIEF2, MIER3, MINDY1, MINDY2, MMP2, MMP24, MPZL3, MSI2, MSX2, MTF1, MVB12B, MVP, MX1, MYEOV, MYL2, MYLIP, MYO7B, MYOM3, MYOZ3, MYPN, NAA60, NABP1, NACAD, NACC2, NAGK, NAGPA, NALCN, NANOS1, NAP1L5, NCALD, NCEH1, NEBL, NECAP2, NECTIN2, NEDD4, NEDD9, NEXN, NFKB2, NFKBIE, NIPAL3, NLRP10, NLRP3, NNMT, NOCT, NOD2, NOTCH4, NPIPB6, NPM2, NPTX1, NPTXR, NSF, NSG1, NTN1, NTN4, NXPH3, ODAPH, OPTN, ORMDL3, OSBPL3, OSR2, OXTR, P4HTM, PALS1, PANK3, PAOX, PARD6B, PARP12, PARP14, PARP15, PARP9, PCDH20, PCTP, PDGFB, PDRG1, PDZK1, PEA15, PGF, PHACTR2, PHLPP2, PHYHIP, PHYHIPL, PIDD1, PIK3C2B, PIP4K2C, PKD1L2, PLCD1, PLCL2, PLCXD2, PLEKHF1, PLK2, PLPP4, PLSCR4, PMAIP1, PNMA8B, PNPLA2, POF1B, POLR2A, PPM1D, PPP1R3B, PPP1R3C, PPP1R3G, PPT2, PRAG1, PRCD, PRDM6, PRLR, PRMT2IP, PROC, PROS1, PRPH, PRR19, PRSS36, PRSS8, PTPRB, PTTG1IP, PXDN, QPCT, RAB15, RAB30, RAB42, RAPGEF2, RARRES1, RASGRP3, RASSF10, RASSF4, RBM24, RC3H1, RECK, RET, RETREG1, RFLNA, RGPD5, RHOF, RHPN2, RIGI, RILP, RIMS2, RIN3, RIPK3, RNASEL, RND1, RND3, RNFT1, ROBO4, RP2, RPS27L, RRAGC, RRM2B, RSAD2, RUBCNL, RUNDC3A, S100A12, S100A4, SAA1, SAA2, SAMD9, SAMD9L, SASH1, SAXO2, SCN3B, SCNM1, SCNN1A, SCNN1D, SCNN1G, SECISBP2L, SELPLG, SERPINA1, SERPINB10, SERTAD1, SFTA2, SH2D4A, SH3RF3, SHROOM2, SHROOM4, SIK1, SIRT4, SKIDA1, SKIL, SLC16A4, SLC22A4, SLC22A5, SLC25A13, SLC25A23, SLC26A11, SLC26A2, SLC27A4, SLC30A1, SLC38A9, SLC40A1, SLC41A2, SLC44A2, SLC44A3, SLC4A2, SLC67A2, SLC6A14, SLC6A2, SLC6A20, SLC7A4, SLC7A7, SMAD7, SMCR8, SMPD1, SMPD3, SOD3, SORBS2, SOWAHA, SP110, SP140, SPAG1, SPARC, SPATA2L, SPDYA, SPOCK1, SPPL2A, SPTAN1, SPTBN5, SSH2, STOML1, STS, STX11, STXBP6, SUCO, SULT1A4, SUPT5H, SUPT6H, SUSD1, SUSD6, SYNC, SYNGR1, SYNJ1, SYNJ2BP, SYT14, SYT16, SYT17, SYTL2, TAB3, TAF11, TAGAP, TAPBP, TBC1D13, TBC1D3F, TCHHL1, TDG, TEC, TEK, TENT5A, TFPT, TGFB2, TGFBI, THBD, THEMIS2, THRB, TIGAR, TIGD1, TIGD7, TIMP2, TJP2, TJP3, TLCD2, TLR2, TMCC2, TMEM106A, TMEM127, TMEM217, TMEM253, TMIE, TMPRSS2, TNFAIP3, TNFRSF14, TNFSF12, TNFSF13, TNIP1, TNK1, TNS3, TOGARAM2, TP53I3, TP53INP1, TRAF1, TRAK2, TRAPPC14, TRIM2, TRIM21, TRIM22, TRIM38, TRIM6, TRIML2, TRPM6, TRPV2, TSPAN18, TSPAN6, TUBB2B, TUFT1, TXK, TYMP, UBL3, UBXN7, ULBP2, UPK1B, UPK2, USP54, VAV1, VIPR1, VNN1, VPS9D1, VRK3, VSIG10, VSIR, VTCN1, VWCE, WFDC3, WNT9A, WWC1, XKR8, YJEFN3, ZC2HC1C, ZC3HAV1, ZFAND2A, ZFHX3, ZFHX4, ZMYND15, ZNF117, ZNF136, ZNF329, ZNF365, ZNF385B, ZNF385C, ZNF439, ZNF442, ZNF460, ZNF469, ZNF543, ZNF596, ZNF703, ZNF707, ZNF79, ZNF823, ZNF91, ZNFX1, ZSCAN16

Column: 42003_2023_5398_MOESM6_ESM.xlsx-FigS5e-Shared_genes
Caption: generated RNA-seq data sets used in this paper are also available from GEO (GSE150799, GSE12722**3**)  Supplementary Data 3
Genes (167): A2ML1, ABCA12, ABLIM2, ABTB2, ACTBL2, ADGRF4, AKAP13, ANKRD46, AP5Z1, ARHGAP30, ATG9B, ATOSA, ATP6V0E1, ATXN1, AZGP1, BBC3, BEAN1, BMF, BMP6, C15orf62, C1orf74, CACFD1, CASTOR1, CDKN1A, CDKN1B, CDSN, CHD7, CLDN1, CLDN4, CLDN9, CPE, CPEB2, CPEB3, CREBRF, CRYAB, CST6, CTSA, DENND2C, DOCK3, DPP4, DSC2, DUSP10, EDA2R, EEF1A2, ELF3, ENDOU, EPHB3, EPHX3, FAM43A, FBXO10, FBXO32, FLVCR2, GAB2, GABARAP, GABARAPL1, GAREM1, GBA1, GCC2, GDPD3, GNPTG, GPRC5A, GRHL1, GRHL3, H2AC6, H2BC12, H2BC5, HBB, HBP1, HIC2, HSPB8, IL6R, IVL, KALRN, KDM3A, KLK7, KRT16, KRT23, KRT80, KRTDAP, LBH, LGI3, LMO7, LURAP1L, LYNX1, LYPD3, MAB21L4, MAF, MAFB, MAP1LC3A, MAP3K8, MARCO, MCOLN1, MDM2, METRNL, MUC20, MXD4, MYH14, MYO5B, NAALADL2, NATD1, NCCRP1, NDRG4, NECTIN4, NFATC2, NHLRC1, NOTCH3, NYNRIN, OCLN, OVOL1, PBXIP1, PCDH1, PHLDA3, PHLDB3, PLA2G4C, PLAUR, PLD1, PLEKHG1, PRR15L, PRSS22, PRSS27, PSAP, PTPRM, RAET1G, RAET1L, RENBP, RNF222, RNF223, RRAD, SBSN, SERPINA3, SIPA1L2, SLC12A6, SLC2A12, SLC38A7, SMIM5, SORT1, SOWAHB, SPNS1, SPNS2, SPRR1A, SPRR2E, SPRR2G, SULT2B1, TGM1, TINCR, TMEM45B, TMEM59L, TMEM86A, TMPRSS11E, TMPRSS11F, TMPRSS13, TNNT2, TOM1, TP53INP2, TXNIP, ULBP3, VGLL3, WDR81, YPEL2, ZBTB34, ZEB1, ZFYVE1, ZMAT3, ZNF44, ZNF750, ZNF844, ZSWIM4

Column: 42003_2023_5398_MOESM6_ESM.xlsx-FigS5h-NUP93_unique_down
Caption: generated RNA-seq data sets used in this paper are also available from GEO (GSE150799, GSE12722**3**)  Supplementary Data 3
Genes (362): AARS1, ABHD3, ABRAXAS1, ACAT2, ACLY, ADAM8, ADARB1, ADAT2, ADISSP, ADM5, AIG1, AKR1B10, AKR1C1, AKR1C2, AKR1C3, ALDH3A2, ALDH4A1, ALDOC, ALKBH2, AMIGO2, ANKRD36B, ANTXR2, APOC1, ARSJ, ATP5MC1, BBS2, BCL2, BDH1, BICDL1, BIVM, BOLA1, BZW2, C14orf93, C15orf61, C16orf95, C4B, C8orf88, CALB1, CALML4, CAMK2B, CAMKK1, CAPN6, CAPNS2, CBR1, CBR4, CBX2, CCDC122, CCDC74A, CCDC74B, CCNI, CD164L2, CD320, CD86, CDK4, CEP83, CES1, CFAP20DC, CFAP97, CFH, CHCHD6, CHEK2, CLEC2D, CLMN, CLYBL, CMC4, CMSS1, CMTM8, COL18A1, COXFA4L2, CRYL1, CSKMT, CTF1, CTSK, CTU2, CXCL3, CYP4F11, CYYR1, DARS2, DGLUCY, DIMT1, DIRAS1, DLG4, DNAJB5, DOCK11, DPH5, DPH6, DPM3, DST, DUS4L, ECHDC3, EFS, EGR1, EIF4A2, EML2, EMP3, ENTPD3, ERCC1, ESM1, EVA1C, FABP3, FABP7, FADS2, FAM20C, FAM241A, FARSB, FASN, FBF1, FBL, FDFT1, FDPS, FHL1, FLVCR1, FOXA2, FPGS, G6PD, GABBR1, GALK2, GART, GCLC, GJC2, GK, GLUD1, GPC2, GREB1L, GRK6, GSAP, GSR, GSTA4, GTF2H3, HADH, HAGHL, HK2, HKDC1, HMBS, HMGA1, HNRNPA1, HNRNPU, HOMER1, HOXC4, HPDL, HS3ST3B1, HSPE1, HTRA1, IFNE, IL1A, IL33, IMPA2, IMPDH2, INO80C, INSIG1, INSYN2B, INTS13, IRF2BPL, KCNJ5, KICS2, KRTCAP3, KYAT1, L3HYPDH, LARP1B, LBHD1, LCK, LDHB, LEMD1, LIG3, LPAR3, LPAR6, LPIN1, LRRC8C, LTB4R, LTBP4, LYAR, LYLDT1, MATN3, MBLAC2, MDGA1, ME1, METAP1D, METTL27, MGST1, MICAL1, MIPEP, MLXIPL, MMAB, MPP3, MRPL23, MRPS10, MTA1, MTHFD1, MVD, MYO3B, NAGS, NAV3, NCR3LG1, NIF3L1, NLE1, NLN, NME1-NME2, NPM1, NPM3, NPW, NQO1, NRP2, NSMCE1, NSMCE4A, NTSR1, NUDCD2, NUDT11, NUDT12, NUDT7, NUP93, ODC1, OMA1, OSBPL5, OSGEPL1, OSGIN1, OXNAD1, PABPC1L, PACC1, PAN2, PANX2, PAQR8, PARVB, PASK, PCCB, PCDHAC2, PCED1B, PCYT2, PDE7A, PDK1, PDP2, PEG10, PEMT, PFAS, PGD, PHGDH, PHLDA1, PHLDA2, PHOSPHO2-KLHL23, PIR, PITPNC1, PLCD4, PLCH2, PLP2, PMS1, PNLIPRP3, POLD2, POLR1E, PPIAL4A, PPIB, PPP4R4, PRDM5, PRDM8, PRMT3, PROCR, PRSS3, PTGR2, PTGR3, PTP4A3, PTPRZ1, PXK, PYCR1, PYGL, PYGO1, QPCTL, QTGAL, R3HDM2, RAC3, RAPGEF3, RAPGEFL1, RBCK1, RFESD, RFT1, RGMB, RPH3AL, RPL10A, RPL3, RPL41, RPS3, RPS6KA2, RPSA2, RSL24D1, RUVBL1, S100A14, S100A2, SAMD5, SAPCD1, SCARB1, SCLT1, SCMH1, SDHAF3, SDHAF4, SELENOI, SEMA6B, SENP8, SH2D5, SIRT5, SLC12A8, SLC16A5, SLC17A9, SLC25A27, SLC25A5, SLC2A3, SLC43A1, SLC47A1, SLC48A1, SLC6A6, SLC7A11, SLC7A8, SMIM11, SNRPA, SNRPF, SORD, SOX11, SRXN1, ST3GAL3, ST6GALNAC4, STARD4, SUCLG2, SYT7, TATDN1, TBC1D31, TFAP4, TFB1M, THG1L, THNSL1, THOC6, THSD4, TIA1, TKT, TMA16, TMCO6, TMEM141, TMEM231, TMEM256, TMSB15B, TOP1MT, TRAP1, TRAPPC9, TRIB3, TRIM65, TRMT11, TSHZ1, TSPAN7, TTC39B, TTC39C, TTLL11, TUBE1, TXNDC5, UPP1, UQCC2, UST, VEGFA, WDFY2, WDR35, WNT5A, XPOT, ZFP37, ZMYND8, ZNF25, ZNF397, ZNF496, ZPLD1

Column: 42003_2023_5398_MOESM6_ESM.xlsx-FigS5h-Shared_down
Caption: generated RNA-seq data sets used in this paper are also available from GEO (GSE150799, GSE12722**3**)  Supplementary Data 3
Genes (202): AASS, ADAMTS6, AKAP7, ALDH1L2, ANLN, ANO1, APLN, AREG, ARHGAP11A, ASPM, ATAD5, AURKA, AURKB, BARD1, BIRC5, BLM, BRCA1, BUB1, BUB1B, C18orf54, C4orf46, C5, C5orf34, CCDC152, CCNA2, CCNB1, CCNB2, CDC20, CDC25C, CDC45, CDC7, CDCA7, CDCA7L, CDCA8, CDK1, CDKN3, CENPA, CENPE, CENPF, CENPH, CENPI, CENPK, CENPP, CENPW, CEP55, CHEK1, CHTF18, CIP2A, CIT, CKS1B, CNTN1, COL12A1, CPAP, CTNNAL1, DBF4B, DDIAS, DDX11, DEPDC1, DEPDC1B, DERL3, DIAPH3, DLGAP5, DLL1, DPYD, DPYSL3, DSCC1, DUSP9, DUT, EME1, EOMES, ERCC6L, FANCA, FANCB, FANCD2, FANCI, FAR2, FOXM1, GEN1, GINS2, GLDC, GNG11, GPR63, H2AX, HASPIN, HAUS4, HAUS8, HJURP, HMGCS1, HMMR, HMSD, HSP90B1, IQGAP3, ITGB3BP, KIF11, KIF14, KIF15, KIF18A, KIF20A, KIF20B, KIF22, KIF23, KIF2C, KIFC1, KNL1, KNTC1, LFNG, LIG1, LMNB1, LRP8, LRRCC1, LYPD6, MAD2L1, MBNL3, MCM3, MCM5, MCM6, MCM8, MELK, MIS18A, MIS18BP1, MKI67, MND1, MTBP, MTFR2, NASP, NCAPD2, NCAPD3, NCAPG2, NCAPH, NDC80, NEIL3, NEK2, NGFR, NRGN, NSD2, NUDT1, NUF2, NUSAP1, ORC1, OXCT1, PARP1, PARPBP, PBK, PCK2, PDE1C, PDIA4, PIF1, PLEKHA4, PLK1, PLK4, POC1A, POLA1, POLE2, POLR3G, PRC1, PRPS2, PRR11, PSIP1, PSRC1, PTMA, PTTG1, RACGAP1, RAD54B, RAD54L, RFC5, RNASEH2A, RPA3, RPL22L1, RRM1, RUMY1, RUMY2, RUMY3, SEMA3D, SFXN2, SGO1, SGO2, SHCBP1, SLC8A1, SMC4, SORL1, SPAG5, SPC24, SPC25, SPDL1, STAC, TFPI2, TIMELESS, TOP2A, TPX2, TRAIP, TRIP13, TROAP, TSEN15, TTF2, TTK, TUBA1B, UBE2C, UBE2S, UBE2T, VEGFC, VRK1, XRCC2

Column: 42003_2023_5398_MOESM6_ESM.xlsx-FigS7g-Unnamed_0
Caption: generated RNA-seq data sets used in this paper are also available from GEO (GSE150799, GSE12722**3**)  Supplementary Data 3
Genes (10): CREBRF, DNAJA1, DNAJB2, ERP27, FICD, HSPA1A, HSPA6, HSPB1, HSPB7, TMBIM6
